Paper: PMC7918383
Source: Rummagene, which extracts columns of genes from supplementary tables. Genes are given as human symbols even where the study used another organism, and not in the table's order.

Column: rbccv-36-01-0010.nxml--Abbreviations_acronyms_symbols
Caption: ARASAVRBSACABGCICPBEDDEOAESD
Genes (6): ESD, NLRP6, NDUFB6, AR, CPB1, UBR5
